Source: Rummagene, which extracts columns of genes from supplementary tables. Genes are given as human symbols even where the study used another organism, and not in the table's order.

Genes (46): RAB37, SLC43A2, RIN3, SLAIN2, CPT1A, DHCR24, REEP4, RETREG1, PACS2, VMP1, ADAM8, DENND3, SND1, KCNA3, ARSG, ACOT7, MCC, CCL14, ABCG1, VSIR, MTFR1L, SCAF8, MCM2, CD7, RALB, BAIAP2, WBP1L, RPUSD3, TXNIP, PXN, SREBF1, CHLSN, BICC1, STK32B, SLC7A11, LDB1, PRXL2A, P4HB, IFFO1, LDLR, CMIP, HBEGF, SINHCAF, METRNL, ZBTB4, JARID2
Column: 13148_2016_304_MOESM1_ESM.docx-0-Gene

Paper: PMC5297218
